Source: Rummagene, which extracts columns of genes from supplementary tables. Genes are given as human symbols even where the study used another organism, and not in the table's order.

Genes (25): AIF1, ANXA1, ANXA2, BCAN, CD8A, CHI3L1, DLL3, EZH2, GFAP, HIF1A, HOPX, JARID2, MOG, OLIG1, PECAM1, PTPRC, SCD5, SLC1A3, SMN1, SNAI1, SOD2, SOX2, TGFB1, TMEM119, TNC
Column: noad021.pdf-3-Unnamed_0

Genes (167): A2M, ACY3, ADORA3, AIF1, ALDH1A1, ALOX5AP, ANXA1, APBB1IP, APOBEC3G, APOC1, APOE, BANK1, BIN1, BLK, C1QA, C1QB, C1QC, C3, CAVIN2, CCL5, CD14, CD163, CD2, CD247, CD27, CD37, CD3D, CD3E, CD3G, CD7, CD79A, CD79B, CD9, CFD, CPA3, CRYBB1, CSF1, CSF1R, CSF2RA, CST7, CTSG, CTSH, CTSW, CX3CR1, CXCR2, CYFIP1, DAB2, EMILIN2, EREG, EVL, F13A1, FCER1A, FCGBP, FCN1, FOS, FPR3, FTL, GATA2, GDA, GIMAP7, GNLY, GPNMB, GPR34, GZMA, GZMB, HCST, HDC, HOPX, HP, HPGD, HPGDS, IFIT3, IFITM2, IFITM3, IFNGR1, IGSF6, IL2RB, IL32, IL7R, ITGA4, JAML, KIT, KLRB1, KLRC1, KLRD1, KRT1, KRT86, KYNU, LAPTM4A, LCK, LGALS3BP, LILRB4, LPL, LTB, LTC4S, LYVE1, LYZ, MAFB, MAOB, MATK, MCM5, MRC1, MS4A1, MS4A2, MT1E, MT2A, NCOR2, NKG7, NPC2, OLFML3, P2RY12, P2RY13, PF4, PKIB, PLD4, PLTP, PMEPA1, PRF1, PSAT1, RASAL3, RGS10, RGS13, RHEX, RNASET2, S100A11, S100A12, S100A6, S100A8, S100A9, SAMSN1, SASH3, SAT1, SCD5, SELL, SELPLG, SERPINA1, SGK1, SIGLEC1, SIGLEC10, SIT1, SLC18A2, SLC1A3, SLC2A5, SLC45A3, SPARC, SPOCK2, SPP1, STMN1, SUSD3, SVOPL, TAGLN2, TBXAS1, TGFBI, TGM2, TIMP1, TMEM119, TMIGD3, TPSAB1, TPSB2, TREM2, TYROBP, VCAN, VPREB3, VSIG4, VWA5A, XCL1, XCL2
Column: noad021_suppl_supplementary_tables.xlsx-Table_S6_MCPGBM_immune_markers-Table_S6_Final_immmune_markers_chosen_for_MCP_GBM
Caption: which metrics were used to filter out poor quality cells according to dataset-determined thresholds (**Supplementary Table S1**)  Click here for additional data file

Genes (311): A2M, ABAT, ACTN1, ADGRG1, ADM, AGT, AKAP12, ALCAM, AMOTL2, ANGPTL4, ANXA1, ANXA2, ANXA5, APOD, APOE, AQP4, ASCL1, ASNS, ATF3, ATP13A4, ATP1A2, ATP1B1, ATP1B2, B4GALNT1, BCAN, BCAS1, BEX1, BEX4, BLCAP, BNIP3, BNIP3L, BTG2, C1R, C1S, C3, CA10, CA9, CADM2, CCN1, CD200, CD24, CD44, CD82, CDK4, CDKN1A, CDKN2A, CEP170, CHD7, CHI3L1, CHL1, CLIC1, CLIC4, CLU, CNP, CNTN1, COL1A2, COL9A1, COX7A2, CPNE1, CRABP1, CSPG4, CST3, CTHRC1, CTSB, CUEDC2, CUTA, DBI, DBN1, DCTN2, DCX, DDAH2, DDIT3, DGKB, DLL1, DLL3, DLX5, DNAJB9, DPYSL3, DPYSL5, DYNC1I1, EDNRB, EFEMP1, EGFR, EGLN3, ELAVL4, ELMO1, EMP1, EMP3, ENO2, EPAS1, EPB41L2, ERO1A, ETV1, F3, FABP5, FABP7, FGF12, FIBIN, FN1, FNBP1L, FTL, FXYD6, GABARAPL1, GAD1, GATM, GBE1, GDF15, GFAP, GFPT2, GJA1, GLCCI1, GNG3, GOLT1B, GPM6B, GPR17, GPR37L1, GRIK2, GSN, GSTM1, H2AZ1, HEPN1, HERPUD1, HES6, HEY1, HILPDA, HIP1, HOPX, HSPA5, HSPA9, HSPB1, IFITM3, IGFBP3, IGFBP7, IGFBPL1, INSIG2, ITM2A, JPT1, KIF5A, KIF5C, LBH, LDHA, LGALS1, LGALS3, LHFPL3, LIMA1, LMF1, LRRN1, LSM3, MAP1B, MAP2, MARCKSL1, MEOX2, MEST, MGP, MGST1, MIF, MLC1, MLLT11, MPZL1, MT1E, MT1X, MT2A, MT3, MYT1, NAMPT, NDRG1, NDRG2, NDRG4, NEU4, NFIB, NFIX, NKAIN4, NLGN3, NME1, NNMT, NPC2, NPNT, NPPA, NREP, NRN1, NSG1, NSG2, NTRK2, NXPH1, OLIG1, OMG, P2RX7, P4HA1, PACC1, PAK3, PCBP4, PCDHGC3, PCMTD2, PDGFRA, PDLIM4, PDZD2, PFKP, PFN2, PGAM1, PGK1, PGRMC1, PHYHIPL, PIP4K2A, PKIA, PLAAT1, PLAT, PLLP, PLOD2, PLP1, PLP2, PLPP3, PLPPR1, PLTP, PMP2, PMP22, PON2, PPA1, PPP1R15A, PRCP, PRDX6, PSAT1, PSPH, PTPRS, PTPRZ1, RAB31, RAMP1, RARRES2, RBFOX2, RCAN1, RND3, RNF13, RP1, RPL21, RPL32, RPL34, RPL35, RPS24, RTKN, S100A10, S100A11, S100A16, S100B, SAT1, SCD5, SCG3, SCRG1, SEC61G, SERINC5, SERPINA3, SERPINE1, SERPING1, SERTAD1, SEZ6, SEZ6L, SGCE, SHD, SIRT2, SLC1A3, SLC2A1, SLC2A3, SLC39A14, SLC6A6, SNAP25, SOCS2, SOD2, SOX10, SOX11, SOX4, SPARC, SPARCL1, SPP1, SQSTM1, STMN1, STMN2, STMN4, TAGLN2, TAGLN3, TCEAL2, TCF12, TCF4, TCIM, THY1, TIMP1, TMT1B, TNC, TNFRSF1A, TNR, TNS3, TRAM1, TRIB3, TSPAN13, TSPAN7, TTYH1, TUBA1A, TUBA1C, TUBB2A, TUBB3, TXN, UBE2E2, UCHL1, UFM1, UGDH, VCAN, VDAC2, VIM, VIPR2, WARS1, WDR13, WWTR1, XPOT, ZFP36L1
Column: noad021_suppl_supplementary_tables.xlsx-Table_S7_TI_GBM_markers-Table_S7_Neoplastic_markers_for_GBM_cell_subtypes_and_whether_they_were_included_in_MCP_GBM_are_tumour_intrinsic_or_not
Caption: which metrics were used to filter out poor quality cells according to dataset-determined thresholds (**Supplementary Table S1**)  Click here for additional data file

Paper: PMC10326489
